Source: Rummagene, which extracts columns of genes from supplementary tables. Genes are given as human symbols even where the study used another organism, and not in the table's order.

Genes (18): PIGH, PIGV, PIGG, PIGX, PIGW, PIGA, PIGP, DPM2, PIGZ, PIGM, PIGO, PIGL, PIGB, PIGC, PIGF, PIGN, PIGY, PIGQ
Column: rsob-10-190290.nxml--protein
Caption: deficiency that was clarified at the molecular genetics level is paroxysmal nocturnal haemoglobinuria (PNH) (**table 3**)  Diseases caused by loss-of-function mutations in PIG and PGAP genesPIGASzh, DD/IDi, HptjPIGCPIGHPIGPPIGQPIGYPIGLPIGWPIGMPIGVPIGNPIGBPIGOPIGGGPAA1PIGSPIGTSz, DD/ID, HptPIGUPGAP1PGAP3PGAP2

Genes (9): B3GALT4, GPAA1, PIGS, PGAP3, PGAP2, PIGK, PIGT, PIGU, PGAP1
Column: rsob-10-190290.nxml--protein_1

Genes (21): PIGP, PIGN, PIGB, PIGL, PIGQ, PIGV, PIGO, GPAA1, PIGY, PGAP3, PGAP1, PIGW, PIGU, PGAP2, PIGM, PIGS, PIGT, PIGC, PIGH, PIGA, PIGG
Column: rsob-10-190290.nxml--gene

Paper: PMC7125958
